Paper: PMC12855081
Source: Rummagene, which extracts columns of genes from supplementary tables. Genes are given as human symbols even where the study used another organism, and not in the table's order.

Column: fimmu-16-1678497.nxml-Table_2-Antibody; fimmu-16-1678497.nxml-Table_3-Antibody
Genes (6): CDR2 KLHL11 SOX1 FBXW7 GFAP AK5
